Paper: PMC11863738
Source: Rummagene, which extracts columns of genes from supplementary tables. Genes are given as human symbols even where the study used another organism, and not in the table's order.

Column: sj-xlsx-2-alr-10.1177_25424823241307878.xlsx-AD_vs_CT_p_0_05-Name
Genes (1064): A1BG AASS ABCA13 ABCA7 ABCB11 ABCF2-H2BK1 ABHD14B ABHD16A ACOXL ACTR3C ADAM21 ADAMTS5 ADAMTSL5 ADCY6 ADGRG1 ADGRL2 ADPRHL1 ADRM1 AEBP2 AFF2 AFG1L AGBL3 AGBL4 AGXT AHCY AIMP2 AKR1B1 AKT2 AKT3 ALX4 ANAPC10 ANGPT2 ANKFN1 ANKLE2 ANKRD13D ANKRD18A ANKRD36B ANKRD49 ANKRD9 ANKS4B ANP32E AOC2 APC APOL3 APPL1 AQP11 AQP3 ARGLU1 ARHGAP11A ARID5A ASB15 ASCC3 ASTN2 ATAD3C ATG101 ATG14 ATG16L2 ATP1A2 ATP2C2 ATP5F1D ATP8B2 ATR ATXN2L AURKC AZI2 B3GALT5 B3GAT1 B4GALNT3 B4GALT7 BAIAP3 BAK1 BCCIP BCKDHA BCL11A BCL2L14 BCL3 BEGAIN BEND3 BEST4 BFSP2 BHLHE40 BMP3 BNIP3 BOC BPGM BST2 C11orf71 C12orf71 C16orf95 C18orf32 C1QB C1QL3 C1orf198 C1orf21 C1orf210 C1orf56 C4orf50 C5orf63 C6orf132 C6orf136 C6orf163 C8orf33 C8orf34 C8orf44-SGK3 C8orf76 CA13 CACNB2 CALHM5 CAMKK2 CANT1 CAPN10 CAPN12 CAPRIN2 CARD16 CASP5 CASP8AP2 CAV1 CAVIN4 CBARP CBX7 CCDC120 CCDC136 CCDC190 CCDC191 CCDC43 CCDC82 CCDC85A CCNB1 CCT2 CD164 CD209 CD24 CD82 CDC20B CDCA7L CDCP1 CDH18 CDH3 CDH4 CDHR3 CDK5RAP2 CDKAL1 CDKL2 CDKN2D CDNF CEBPZ CECR2 CELF5 CENPF CENPQ CENPV CEP131 CEP15 CFAP20DC CFAP298-TCP10L CFL2 CGA CGGBP1 CGRRF1 CHAF1B CHCHD2 CHCHD5 CHD1L CHD9 CHDH CHIC1 CHIT1 CHKB CHODL CHST5 CHST6 CIPC CIT CITED4 CKAP5 CLEC4F CLIC5 CLOCK CLPTM1L CMKLR2 CNDP1 CNOT6L COA7 COG2 COL1A1 COL27A1 COL4A5 COL6A5 COMMD1 COMT COPB2 COPS2 COPS4 COPS7A CPLANE1 CPNE3 CPT1A CPTP CRACR2A CRIPTO CRTC1 CSMD2 CTAG2 CTCFL CTPS2 CTTN CUL5 CXCL8 CYB5A CYBRD1 CYP19A1 CYP1A2 CYP27A1 CYP4F8 CYP51A1 CYTH2 CYTH4 CYTIP DAND5 DBI DBN1 DCHS2 DCN DDHD1 DDR1 DDX10 DEFA1 DEFA1B DEFA3 DEFB118 DENND2B DGAT2 DHCR7 DHRS12 DHRS7 DIO2 DISP2 DLG4 DMXL1 DNAAF1 DNAH2 DNAH5 DNAJC10 DNAJC15 DNAJC22 DNAJC24 DNLZ DNM1L DNM2 DPP3 DPPA3 DSP DUS4L DYNC1I1 EAPP ECPAS EEA1 EEF1AKMT1 EEIG1 EFL1 EFNA2 EFR3B EGF EIF4A3 EIPR1 ELANE ELAVL3 ELFN1 ELMO3 ELMOD1 EMP1 ENPP6 EPHA5 EPHA7 ERBB2 ERFE ERG28 ERVV-2 ESAM ESCO1 ESPL1 ESS2 ETV5 ETV7 EVI2A F12 F2R FAAP20 FAM107A FAM110B FAM133B FAM149A FAM162B FAM174A FAM222B FANCE FANCL FBLIM1 FBN1 FBXL4 FBXO16 FBXO24 FBXO31 FBXO46 FECH FGF12 FGF14 FGF23 FGFBP3 FHDC1 FKTN FLRT2 FLT1 FMNL2 FMR1 FNDC3A FNDC5 FOLR3 FOXA1 FOXB1 FOXO1 FOXP2 FOXRED1 FRAS1 FRG2 FRS2 FSD1L FSIP2 FSTL5 FURIN FUT1 G2E3 GABBR2 GABRD GAL GALK1 GALNT4 GALNT5 GALT GATD1 GCC2 GFRA1 GFUS GGACT GLE1 GLIPR1 GLOD5 GLYATL1B GMFB GNAI1 GNB2 GNLY GOLGA4 GOLGA6L10 GOLGA6L4 GOLGA8G GOLGA8H GOLGA8O GOLGA8T GP9 GPD1L GPLD1 GPNMB GPR173 GPR52 GPR65 GPR78 GRAMD2A GRHL2 GRIN2A GRIPAP1 GSG1L2 GTF2IRD1 GTSE1 GUCY1A2 GULP1 GZMB H1-4 H2BC4 H4C3 HACD2 HACD4 HBG1 HCAR3 HEG1 HERC1 HES6 HEXIM1 HINT1 HINT3 HIP1 HIVEP2 HLA-DOA HLA-DQA2 HLA-DQB1 HMCES HMOX2 HNF4A HNRNPR HOMER3 HOXA5 HOXC4 HPS1 HRH4 HSD17B11 HSD17B2 HSD3B7 IFI27 IFITM10 IFT52 IFTAP IGF1 IGLL5 IGSF9 IGSF9B IL17RD IL1B ILF2 ILRUN INAVA INHBB INHBE INSC INTS2 IQGAP3 IRX2 ISM1 ITGA4 ITGA5 ITGB1BP2 JAKMIP3 JCHAIN JMY JPH1 KANSL2 KCNJ13 KCNJ6 KCNMA1 KCNN4 KCNV1 KCTD21 KCTD5 KCTD8 KDELR3 KIAA0319 KIF3A KIF4A KIF6 KLHL15 KLHL21 KLHL35 KLRB1 KLRD1 KNTC1 KPNA3 KRABD3 KRABD5 KRT8 L3MBTL2 LAMTOR3 LAP3 LAPTM4B LCAT LCORL LCTL LDB3 LDLRAP1 LEMD3 LGALS12 LGALS9B LGALS9C LIG3 LILRB5 LINGO3 LIPA LIPE LMCD1 LMNA LPL LPP LRATD1 LRFN4 LRP1 LRP1B LRRC2 LRRC37A2 LRRC56 LRRTM4 LSM7 LSR LTA LYPD8 LZTFL1 M1AP MACF1 MAEA MAGED4 MAL MAN2B2 MAN2C1 MAP1LC3B2 MAP3K13 MAP3K8 MAP4 MAPK10 MAPK3 MARCKS MARVELD2 MAS1 MAST3 MCEE MED17 MED29 MEGF11 METTL1 MGAT3 MGAT4B MICOS13 MID1 MIGA2 MINDY1 MIXL1 MLF1 MMP16 MMP26 MOBP MOG MON2 MPO MPV17L MPZL3 MRPL16 MRPS11 MRPS15 MRPS7 MSANTD1 MSANTD2 MTF2 MTHFD1L MTMR1 MTMR12 MTR MTRFR MTX1 MYBL1 MYBPC1 MYCL MYCT1 MYLK MZB1 NAA16 NAA50 NAALADL2 NADSYN1 NAGA NAV3 NBL1 NBPF11 NBPF19 NCAM1 NCBP2L NCF1 NCMAP NDE1 NDFIP1 NDRG3 NDUFA2 NDUFAF1 NDUFB7 NDUFS5 NECAB1 NEDD8-MDP1 NELL1 NEURL4 NFYB NGDN NGLY1 NKG7 NKX2-5 NMUR2 NOG NOL4 NOVA1 NPIPA7 NPIPB11 NPIPB3 NPIPB4 NR2F6 NRG4 NRIP1 NTM NTSR1 NUFIP2 OBI1 ODAD1 ODAPH ODF2L OGDH OLFM4 OR10AC1 OR2A5 OR2AT4 OR2T11 OR2V1 OR3A2 OR4K2 OR52A1 OR5H14 OR7A17 OR7C1 ORAI3 ORMDL1 OSBP2 OSBPL6 OSCAR OTOGL OTUD6B P2RX1 P3H4 PAK5 PANX2 PAPPA PAQR3 PARD6G PAX1 PAXBP1 PCBD2 PCNX3 PCNX4 PCSK2 PDE3A PDE3B PDK4 PDZK1 PEAK1 PET117 PEX10 PFAS PGGT1B PGM1 PHC3 PHETA2 PHF10 PHF3 PHGDH PHKG1 PIAS4 PIBF1 PIGBOS1 PIGP PIM2 PIM3 PIWIL2 PLA1A PLA2G6 PLA2R1 PLAAT3 PLAC8 PLAU PLCXD2 PLCXD3 PLD1 PLEKHG1 PLPP3 PLPP4 PLTP PLVAP PLXNB1 PMVK PNPLA3 PNRC2 POLR2L POLR3H PPARGC1B PPCS PPEF1 PPIL3 PPM1D PPM1J PPOX PPP1R12C PPP1R3G PPP2R5C PRDX4 PRICKLE2 PRKAA2 PRLHR PROC PROX1 PROX2 PRPSAP2 PRR5L PRRT2 PRSS36 PRXL2A PSD3 PSMC6 PSMG1 PTAR1 PTK7 PTPN3 PTRH2 PTTG1 PWWP2A PXDC1 PXMP4 PYCR1 PYGB PYHIN1 QTGAL RAB29 RAB39A RAB3D RAB4A RAB5B RABL2A RAD50 RAD51 RANBP6 RANBP9 RAP1GAP RAPGEF4 RBFOX1 RBKS RBM14 RBM41 RBM46 RBMS3 RBP5 RELB RELN REXO5 RFTN2 RFX1 RGL2 RGL4 RGPD1 RHEB RIMBP3C RIMS2 RIPPLY3 RMI2 RNASE1 RND2 RNF121 RNF125 RNF130 RNF152 RNF183 RNF212B RNPEPL1 ROR1 ROS1 RP1 RPA2 RPAP2 RPH3A RPL17 RPL17-C18orf32 RPL23 RPL26 RPL34 RPL39L RPS24 RPS6KA1 RPS6KB1 RPS6KB2 RPS7 RPSA2 RRP1 RRP12 RSL1D1 RSPH9 RTKN RTP1 RUMY1 RWDD1 RXRB RYR1 S100A12 S100A8 SAMD12 SAMD3 SAMD9L SBDS SCAI SCIN SCLT1 SCN1A SCN2B SCO1 SCPEP1 SDC1 SDC4 SDCBP2 SEC13 SEC16B SEC24A SERTAD4 SETDB1 SF1 SF3B3 SGSM2 SHANK2 SHH SHISA9 SHKBP1 SHTN1 SIAH3 SIGLEC1 SIM2 SIX3 SIX5 SKA1 SKIC8 SLC10A3 SLC14A2 SLC16A14 SLC16A3 SLC18B1 SLC19A3 SLC1A2 SLC25A14 SLC25A24 SLC26A4 SLC28A3 SLC2A13 SLC2A4RG SLC30A10 SLC35F1 SLC35G3 SLC35H1 SLC61A1 SLC6A2 SLC7A14 SLC7A6OS SLCO4C1 SLFN12L SLFN5 SLIT1 SLIT2 SLITRK1 SLX9 SMAD6 SMARCA5 SMC3 SMIM10 SMIM15 SMIM38 SMIM42 SMIM7 SNAPC4 SNTB1 SNTG1 SNX2 SOBP SOFU1 SORT1 SOX11 SPAG16 SPAG5 SPARC SPATA17 SPATA6 SPATC1L SPATS2 SPC24 SPMIP1 SPTLC3 SRCIN1 SRFBP1 SRP14 SS18L1 ST20-MTHFS ST3GAL3 ST3GAL4 ST8SIA6 STARD4 STARD5 STARD8 STC1 STK25 STK33 SUCNR1 SULT1A1 SULT1C4 SUMF2 SVOP SYBU SYDE2 SYN3 SYNE1 SYNGR1 SYNPO2 SYT1 SYT6 SYVN1 TAF13 TAF2 TALDO1 TAOK1 TBC1D17 TBC1D8B TBX6 TCAF2 TCF23 TDRD9 TET3 TFAP2A TFAP2B TFB1M TFDP1 TGFBR1 THBD THUMPD3 TICAM1 TIPRL TJAP1 TLCD4 TM9SF4 TMA7 TMC1 TMEM120A TMEM132B TMEM170B TMEM18 TMEM184A TMEM184B TMEM200B TMEM204 TMEM223 TMEM233 TMEM259 TMEM263 TMEM267 TMEM41B TMEM50B TMEM62 TMX1 TOE1 TP53I3 TP53TG3D TPD52L1 TPI1 TPPP TRHDE TRIB3 TRIM34 TRIM49 TRIM64B TRMT10A TRMT44 TRPS1 TRUB2 TSEN2 TSEN34 TSLIG2 TSPAN13 TTBK2 TTC21B TTC24 TTC38 TTC8 TTLL9 TUBA1A TUBA4A TUBD1 TUFT1 TWF1 TWIST1 TWSG1 TXLNB TXNDC5 TYRO3 TYW1 U2AF1 U2SURP UBA3 UBAP2L UBE2J2 UFC1 UGT2B15 UMPS UNC79 USH2A USP2 USP53 USPL1 VAPB VAV3 VCPIP1 VGLL4 VIPR1 VIPR2 VMA12 VPS13C VSX1 WDR17 WDR36 WDR55 WDR93 WNT4 WNT5A WNT7A XIRP2 XPNPEP2 XRCC2 XRRA1 YAE1 ZBTB1 ZBTB26 ZBTB39 ZC3H10 ZC3H7B ZDHHC11B ZFTRAF1 ZFYVE9 ZIC1 ZMIZ1 ZMYM2 ZNF124 ZNF16 ZNF200 ZNF205 ZNF213 ZNF214 ZNF22 ZNF23 ZNF233 ZNF25 ZNF250 ZNF277 ZNF322 ZNF326 ZNF444 ZNF490 ZNF506 ZNF521 ZNF544 ZNF549 ZNF555 ZNF578 ZNF593 ZNF595 ZNF620 ZNF630 ZNF638 ZNF662 ZNF665 ZNF672 ZNF675 ZNF678 ZNF711 ZNF721 ZNF737 ZNF747 ZNF765 ZNF787 ZNF793 ZNF843 ZNF99 ZPR1 ZRANB2 ZSCAN4

Column: sj-xlsx-2-alr-10.1177_25424823241307878.xlsx-MC_vs_CT_p_0_05-Name
Genes (896): AARSD1 ABCA1 ABCA10 ABCD4 ABCG8 ABHD14B ABLIM2 ABTB3 ACOT13 ACP6 ACSM3 ACTG1 ACTR8 ACVR1 ADAMTS4 ADD1 ADRB1 ADRM1 AFF2 AHNAK AKR1B1 ALMS1 AMZ2 ANAPC10 ANKFY1 ANKRD18B ANKRD20A1 ANKRD49 ANKRD6 ANP32E ANXA2 ANXA5 ANXA9 APC APOBEC3G APOL3 ARGLU1 ARHGAP11A ARHGAP18 ARHGAP39 ARHGEF35 ARK2C ARMC3 ASB14 ASB16 ASMTL ATG5 ATOSA ATP13A4 ATP2C2 ATP5F1A ATP5F1B ATP6V0A1 ATP6V1H ATXN7L3 AXIN1 AZI2 AZIN1 B3GALT9 B4GALNT3 BCCIP BCL2A1 BET1L BFSP2 BICD2 BKGD BLOC1S4 BMAL2 BMP2 BMP7 BNIP3 BRWD3 BTN1A1 BUD31 C11orf21 C12orf57 C2 C2orf15 C8orf44-SGK3 C8orf76 CA8 CABIN1 CAPN12 CAPZA2 CASD1 CASP5 CASS4 CAVIN2 CBARP CBLN3 CBX7 CCDC142 CCDC7 CCDC82 CCDC88C CCNA2 CCNT2 CCR8 CD1A CD2BP2 CD52 CD53 CD86 CDC37 CDCA3 CDCP1 CDIP1 CDK16 CDKL2 CDKN3 CDNF CDV3 CEBPZ CELF6 CENATAC CENPQ CEP131 CEP15 CEP57L1 CEP83 CEP85 CERKL CES1 CFAP53 CFAP74 CGRRF1 CHCHD2 CHIC1 CIAPIN1 CLEC4C CLN5 CLOCK CNOT6L CNOT8 CNST COL6A5 COLQ COMMD10 COMMD2 COMMD4 COMMD6 COP1 COPE COPS2 COPS7A COQ8A CORO1B CORO2A CORO2B CORO7 CORT COX7A2L CPA3 CRABP2 CRACD CRACR2B CREB3L1 CREM CRIP1 CRKL CRX CSGALNACT2 CSK CSNK1G3 CSTA CTAG2 CTSF CTSK CTSO CTTN CTTNBP2 CWH43 CX3CR1 CXCL5 CYB5B CYB5R2 CYB5R4 CYC1 CYP4F12 CYTIP DAB1 DAW1 DBI DBNL DBP DCAF13 DCD DCP2 DDB1 DDX4 DEF6 DEFA1B DEFB105A DEGS1 DGKE DHRS11 DHX8 DIMT1 DISC1 DMD DNAAF10 DNAH12 DNAH17 DNAJA1 DNASE1 DNM1L DPF2 DPH1 DPH5 DPYSL4 DRC7 DSP DYNC1LI1 DYNLT4 E2F4 EAPP ECD EDEM3 EEA1 EEF1B2 EFCAB7 EFHC1 EFHC2 EID2 EIF1AD EIF2A EIF3B EIF4A3 EIF4G1 EIF4H EIF5 ELL2 EMC9 EML3 EMP1 ENDOV ENTPD7 EPRS1 ERFE ERH ERI1 ERP44 ESYT2 EVI2A EXD1 EXTL3 F3 FABP7 FAM110A FAM117A FAM167A FAM168A FAM171A2 FAM3D FAM81B FARP1 FBH1 FBRSL1 FBXL13 FBXL22 FBXO16 FBXO31 FBXO34 FBXO48 FGF23 FH FHOD3 FKTN FLACC1 FMO1 FOXN3 FOXRED1 FPR3 FRY FSTL1 FTO FUS FUT1 GAB1 GALT GATD1 GBA2 GDPGP1 GFOD1 GGNBP2 GGTA1 GINS4 GJC2 GLCCI1 GLIPR1 GNAO1 GNB5 GOLGA8K GOLGA8Q GOLGA8R GOLGA8T GON4L GP6 GPAA1 GPNMB GPR153 GPR65 GPRIN3 GREM2 GRHL2 GRIN2A GRWD1 GSDMC GSG1L2 GTSE1 GUCY1A2 GYPA H1-1 H2BC18 H3-5 H3C10 H4C3 HACD4 HADHB HCAR3 HDAC3 HDC HDDC3 HEBP2 HEG1 HEXA HEXIM1 HIBCH HIPK3 HLA-DMB HMGA1 HMGB1 HMGB2 HOXA10 HOXA2 HOXB4 HPS1 HSD17B10 HSD17B11 HSP90B1 HTT IDNK IER3 IFITM10 IFT81 IFTAP IGLL5 IGSF3 IL10RA IL11 IL21R IL2RB ILF2 ILRUN IMMT INHBE INIP IQCC IRF9 IRX2 ITGB1BP2 ITGB2 ITIH4 ITSN1 JCHAIN JMJD4 JUP KAT6B KCNH1 KCNIP2 KCNJ12 KCNJ13 KCNJ16 KCNJ5 KCNK5 KCNV1 KCTD20 KDELR2 KIAA1614 KIAA2012 KIF11 KIF15 KIF24 KIF2A KIF3A KIR3DL1 KLHDC1 KLHL8 KLRC3 KLRC4-KLRK1 LAMC3 LAMTOR3 LAT LBHD1 LCORL LDB1 LDB3 LDLRAD3 LHPP LHX4 LIG3 LILRB4 LIMS1 LIN37 LINGO3 LMAN2L LMBR1L LMOD1 LNPK LPAR6 LPP LRFN4 LRP1B LRP6 LRRC34 LRRC37A2 LRRC47 LRRC69 LSM12 LSP1 LSR LTA LURAP1 MAEL MAGED4B MAP1LC3B MAP2 MAP3K2 MAP3K7CL MAST3 MBIP MBNL1 MBTPS1 MCAT MDK MED1 MED13 MED29 MED7 MEF2D MEIKIN MICAL1 MIGA2 MOG MON2 MORC2 MOSPD1 MPPE1 MRPL14 MRPL18 MRPL38 MRPL50 MRPL53 MRPS28 MRPS33 MS4A4E MSTO1 MT-CO2 MT-ND3 MT1G MTBP MTCH1 MTG2 MTHFD1L MTHFSD MTM1 MTMR12 MTMR14 MTMR4 MTMR6 MTR MTRFR MTURN MUTYH MYD88 MYEOV MYH10 MYO3B MYOM1 MZB1 NAALAD2 NAGA NAIP NAPB NBPF9 NCAPD3 NCBP2 NDRG3 NDRG4 NDUFA8 NDUFAF1 NDUFAF2 NDUFB6 NDUFV1 NEDD8-MDP1 NEIL3 NELL1 NFE2L1 NFKB1 NGDN NHERF1 NID1 NIT2 NLRP11 NOL6 NOLC1 NOP2 NOTCH4 NPIPB11 NPIPB6 NSG1 NT5C3A NUFIP2 NUP54 NUP58 NXT1 OBI1 OGDH OLFM1 ONECUT2 OPA1 OPA3 OR2AT4 OR2W3 OR52B6 OR6C75 OSBPL11 OSGEP OVCH1 PABIR2 PABPC1L PAQR3 PARD3 PAWR PAX8 PAXBP1 PCBP3 PCDH9 PCDHB13 PCDHGA12 PCDHGB7 PDCD10 PDE3A PDE3B PDE4D PDE6H PDGFRA PEF1 PEPD PER3 PERP PEX19 PFDN5 PHC3 PHEX PHF20L1 PIGB PIGC PIGZ PIK3CD PIM2 PJA2 PKD1 PKMYT1 PLA2R1 PLAA PLAAT4 PLD6 PLEKHG1 PLOD2 PLPP3 PNMA6F POLR1E POU2F1 PPBP PPCS PPP2R3B PPP2R3C PRDX4 PREB PRELID3A PRELP PRICKLE2 PRKAA1 PRKDC PRND PRR23C PRR29 PRRC1 PRXL2A PSMB1 PSMB8 PSMC3 PSMD1 PTGDS PTGIS PTPRB PTPRQ PTRH1 PTRH2 PXDC1 PYCR2 PYCR3 PYGB PYROXD1 RAB11FIP4 RAB27B RAB8B RABL2A RAD51 RAE1 RAPGEF1 RARS1 RB1CC1 RBCK1 RDH16 RELB REPS1 RESF1 RFT1 RFXANK RGL2 RGPD3 RGPD4 RGPD6 RHOB RHOH RHPN2 RIBC2 RLF RMC1 RMP64 RNASE1 RNF141 RNF19B RP1 RPA2 RPL17 RPL23 RPL26 RPL34 RPL39L RPL41 RPL6 RPL7 RPL7A RPS15A RPS24 RPS3A RPS6KB1 RPS7 RPSA2 RRS1 RSL24D1 RSPH4A RSPH9 RTCA RTN4 RUMY1 RXRB S100A12 S100A8 S100A9 S100PBP SACK1F SACK1G SACK1H SAV1 SCARF1 SCN1A SCN2B SDHAF1 SDHC SEC16B SEC23A SEC24C SELENOO SELP SEMA4G SENP7 SERGEF SERINC2 SERPINI2 SETDB1 SF3B3 SGCB SGO2 SGPL1 SGSH SGSM2 SH2D3C SIAH3 SIGLEC9 SLC10A3 SLC16A14 SLC1A7 SLC24A3 SLC27A2 SLC2A13 SLC35A4 SLC35F5 SLC35H1 SLC43A1 SLC49A4 SLC61A1 SLC6A9 SLC71A2 SLC7A14 SLC8A1 SLC9A3 SLCO4C1 SLCO5A1 SLITRK1 SMAD1 SMAD6 SMARCA5 SMIM10 SMIM38 SMYD4 SND1 SNTN SNX11 SNX13 SNX20 SNX4 SOBP SOX6 SP3 SPCS1 SPINK1 SPOPL SPRED3 SRPRB ST7L ST8SIA4 STAM STC1 STEAP4 STK3 STMN3 STX1A STX6 STXBP5 SUCO SUMF2 SUN2 SURF4 SVIP SYAP1 SYDE2 TAF12 TAF8 TAGAP TANC1 TAOK1 TAS2R43 TAX1BP3 TBC1D23 TBC1D3L TCEAL9 TCF7L2 TCP1 TCTA TDRD9 TEDDM1 THAP11 THBD THBS1 TICAM1 TLK1 TLK2 TM4SF19 TMA7 TMEM128 TMEM145 TMEM170B TMEM184A TMEM184B TMEM192 TMEM263 TMEM40 TMEM80 TMPRSS3 TMPRSS7 TMX3 TNFSF12 TNN TNNC2 TNPO1 TOE1 TOMM70 TOX4 TP53I3 TP53TG3D TPD52L1 TPI1 TPO TRAM2 TREML1 TRIM21 TRIM73 TRMT44 TSC22D1 TSEN2 TSLIG2 TSNAXIP1 TSPAN33 TTC21B TTC8 TUFT1 TVP23C TWSG1 TXNDC11 TXNDC5 TXNL4B TYW2 UBAP1L UBQLN1 UBXN1 UBXN11 UFM1 ULBP3 UNK UPK3BL1 UPRT UQCR11 URGCP-MRPS24 USP1 USP33 USP39 USP45 USP7 UTP14C UTP15 VAV3 VDAC2 VDR VIPR2 VPS29 VPS52 VSIG8 VWF WASF1 WDR93 WNT5A XBP1 XRRA1 XTBD1 YTHDF2 ZBED6 ZBED8 ZBTB11 ZBTB14 ZBTB33 ZFYVE9 ZKSCAN1 ZMIZ2 ZMYM2 ZNF107 ZNF124 ZNF140 ZNF16 ZNF181 ZNF19 ZNF20 ZNF22 ZNF225 ZNF229 ZNF250 ZNF277 ZNF280C ZNF30 ZNF341 ZNF397 ZNF415 ZNF432 ZNF480 ZNF514 ZNF518A ZNF549 ZNF555 ZNF559 ZNF572 ZNF573 ZNF618 ZNF672 ZNF675 ZNF678 ZNF7 ZNF717 ZNF721 ZNF787 ZNF845 ZNF85 ZNFX1 ZXDB

Column: sj-xlsx-2-alr-10.1177_25424823241307878.xlsx-AD_vs_MC_p_0_05-Name
Genes (761): AARSD1 ABCA10 ABCA6 ABCF2-H2BK1 ABHD16A ABL1 ABTB3 ACOT8 ACP6 ACRBP ACTR8 ACVR2A ADAMTS1 ADAMTS18 ADAMTS4 ADCY8 ADGRG1 ADGRG3 ADIPOR2 ADPRHL1 ADRA1A AFG1L AGAP5 AGBL4 AGMAT AHNAK AIMP2 ALDH1L2 ANAPC5 ANKFN1 ANKFY1 ANKRD36B ANKRD9 ANKS1B ANXA2 AOAH AP5M1 APBA1 APOBEC3G APOL3 APOLD1 AR ARHGAP19 ARHGAP39 ARID5B ARMC9 ASB13 ASB15 ASB8 ATAD3C ATP13A4 ATP1B2 ATP2A2 ATXN1L ATXN7 AURKA AVPR1A B3GAT1 B3GAT3 B3GNT9 BAIAP3 BCOR BEX3 BFSP1 BHLHE40 BMP2 BMP3 BORCS5 BORCS8 BSDC1 BTNL9 BUB1B C12orf71 C14orf132 C14orf39 C19orf33 C1QBP C1orf210 C3orf70 CA8 CACNG2 CALHM1 CAMP CAMSAP2 CARHSP1 CASTOR2 CAVIN2 CAVIN4 CCDC190 CCDC191 CCDC7 CCDC88B CCDC88C CCL4 CCNT2 CD164 CD1D CD300A CDH18 CDH2 CDH4 CDIP1 CDKN3 CEACAM4 CEACAM6 CEBPA CELF5 CELF6 CEP41 CEP57L1 CES1 CFAP298-TCP10L CFAP74 CGAS CHRFAM7A CHRM3 CHST1 CIPC CISD2 CIT CITED4 CLEC1B CLIP2 CMTM7 CNOT4 CNST COG7 COL1A1 COL22A1 COL4A5 COLQ COMT COPS4 COXFA4L3 CPD CPS1 CPSF4 CPT1A CRABP2 CRACR2B CREB3L1 CREM CRIP1 CRY1 CRYBG2 CSMD2 CTCFL CTSK CUL1 CX3CR1 CXCL5 CYBRD1 CYP1A2 CYP51A1 D2HGDH DAAM2 DAG1 DAND5 DBNDD1 DBT DDX10 DDX4 DDX46 DEF6 DEFA1 DEFA3 DEFA4 DEFB105A DEPDC1 DGKE DHH DHRS13 DHX35 DHX8 DIAPH2 DIO2 DIP2C DLC1 DLEU7 DLG4 DNAAF1 DND1 DNPH1 DOCK1 DOP1B DPH1 DPY19L3 DROSHA DSEL DSG3 DYNC1I1 E2F4 EBLN2 EDA EFHC2 EIF2S3B EIF3C EIF3CL EIF4H ELANE ELAPOR1 ELF3 ELMO1 EMB ENKD1 ENTPD6 ENTPD7 EPB41L2 ERO1B ESPL1 EXD1 FADS1 FAM110A FAM149A FAM171A2 FAM174A FAM185A FAM219B FANCE FBN1 FBXO34 FBXO38 FBXO48 FECH FEM1B FGFBP3 FIRRM FLG2 FLRT2 FNDC5 FNTB FOXM1 FOXN3 FSD1L FSTL1 FTO FUT4 GABBR2 GAL GALK1 GAS2L1 GASK1A GBF1 GDPGP1 GEMIN6 GIMAP6 GJC2 GLIS2 GLRX3 GLS GMFB GNAI1 GNAT2 GNG11 GNPNAT1 GOLGA6L4 GOLGA8K GOLGA8O GOLGA8T GOSR1 GP1BB GP9 GPATCH4 GPHRA GPR153 GPR160 GPX3 GPX4 GRTP1 GRWD1 GTF2IRD1 GUCY1A1 GYPA GZMB H1-1 H2AC6 H2BC11 H4C11 HADHB HBG1 HDDC3 HEBP2 HEPHL1 HERC1 HES1 HES6 HIVEP1 HLA-DMB HLA-DQB1 HLA-DRB1 HNF4A HOMER3 HOXB4 HP HSD17B3 HTATSF1 ICAM5 ID4 IDNK IFI27 IL1R2 IL21R IL2RB IL31RA IMMT INAFM1 INCA1 INF2 INO80 INPPL1 INSC INTS2 INTS9 IPO4 IRAG1 ITM2C ITPRID1 ITSN1 JMJD7 JPH1 JUP KANSL2 KATNIP KCNJ12 KCTD21 KCTD5 KIF11 KIF13B KLHDC1 KLHL32 KLHL8 KLK1 KLRC3 KLRC4-KLRK1 KLRF1 KNTC1 KPNA3 KRT8 KSR2 LAMC1 LAP3 LAPTM4B LCN2 LDB1 LDLR LDLRAD2 LDLRAD3 LEO1 LEP LGALS9B LGALS9C LILRB4 LIMS1 LIPE LMNTD2 LNPK LPL LRP6 LRRC2 LRRC23 LRRC69 LRRN3 LRRTM2 LSMEM1 LTF MAEL MAMDC4 MANF MAP2K2 MAP3K10 MAP3K13 MAP3K7CL MAPK10 MARCKS MARVELD2 MAU2 MCF2L MCM10 MCUR1 ME3 MED7 MICAL1 MICOS13 MID1 MIEN1 MIER3 MINDY1 MINK1 MISFA MMAA MMP26 MOB1B MOBP MORN4 MPLKIP MPZL3 MROH8 MRPL14 MRPS34 MS4A10 MSANTD2 MSC MTHFSD MTMR10 MTMR14 MVB12B MYL9 MYLK MYOCOS MYORG MYT1L NAP1L5 NAV3 NBPF9 NCAM1 NCOR2 NCR3 NDRG4 NDUFA2 NDUFS5 NEFL NEIL1 NEK4 NEK7 NGLY1 NHLRC3 NID2 NKX3-1 NMUR1 NMUR2 NOLC1 NPB NPIPA7 NQO2 NRGN NUDC NUP205 NUP54 NUP93 NUS1 NWD1 NXT1 OCIAD1 ODAD1 OPALIN OR2V1 OR2W3 OR51L1 OR52B6 OR6C75 OR7C1 OR7D4 ORAI3 OSBPL6 OVCH1 OVGP1 P2RX1 PABIR2 PADI4 PALS2 PAPPA PARD3 PARPBP PATJ PATL1 PATL2 PAX6 PAX8 PCDH7 PCNX4 PCSK2 PCYT2 PDK3 PDLIM7 PEF1 PEX10 PGGT1B PHETA2 PHEX PHOX2B PIANP PIGL PIWIL2 PLA1A PLA2G15 PLAAT3 PLAC8 PLCB1 PLCE1 PLCXD3 PLEKHA5 PLEKHM2 PLPP4 PNPLA1 POLR2B POLR2K POU2F1 POU5F1 PPARA PPARGC1A PPM1J PPME1 PRF1 PRKAA1 PRKCH PROC PRSS37 PRSS41 PRXL2B PSMC3 PSMD10 PSMD2 PTCD1 PTCHD1 PTGDS PTGS2 PTK7 PTPRB PTPRQ PTRH1 RAB27B RAB29 RAB38 RAB8B RABIF RAD51AP1 RANBP2 RASSF7 RBFOX1 RBMS3 RELN RFT1 RHOH RHPN2 RIPK1 RIPPLY3 RMC1 RNF122 RNF125 RNF138 RNF152 RNF183 RNF19B RNF212B ROR1 ROS1 RPH3A RPL3L RPRD1A RRN3 RRS1 RSF1 RUBCN RWDD2B S100A9 S1PR1 SAMD3 SAMD9L SARS1 SCAMP5 SCAPER SCFD2 SCN1B SCN3A SCO1 SDC1 SDC2 SDCBP2 SDHC SDR42E1 SECISBP2L SELP SEMA4G SERGEF SERPINA1 SERPINB2 SGCB SGMS2 SGO2 SH2D3C SH3BGRL2 SHH SHISA9 SHMT2 SIGLEC1 SIGLEC11 SIRT3 SIX1 SLAIN2 SLAMF6 SLC16A10 SLC19A3 SLC1A1 SLC1A2 SLC25A29 SLC26A11 SLC26A4 SLC27A3 SLC35F1 SLC35F5 SLC39A3 SLC43A1 SLC6A2 SLC6A20 SLC71A2 SLFN12L SLFN13 SMAD1 SMIM42 SNAPC2 SNPH SNTB1 SNTG1 SNTN SNX13 SNX19 SOCS5 SOFU1 SORCS1 SOX11 SOX6 SPAG5 SPARC SPC24 SPCS1 SPDYE13 SPMIP1 SPRED3 SRSF1 SS18L2 SSR4 ST3GAL3 STAG3 STMN3 STON1 STXBP6 SULT1A1 SUMF1 SVIP SYBU SYN3 SYNPO2 SYVN1 TACO1 TAPBPL TAS2R30 TAS2R43 TASP1 TBC1D3L TBC1D4 TBC1D8B TBX6 TCERG1 TCF7 TCTA TDRD1 TEDDM1 TGFBR1 TGM2 TGS1 THBS1 TIGD4 TIPRL TK1 TLCD3A TLCD4 TLK2 TM9SF4 TMC4 TMEM109 TMEM119 TMEM126A TMEM138 TMEM141 TMEM161A TMEM192 TMEM204 TMEM230 TMEM233 TMEM254 TMEM40 TMEM92 TMPRSS11B TNN TNNC2 TNPO1 TOM1L2 TOMM5 TPD52L2 TRAPPC3L TREML1 TRERF1 TRIT1 TSC22D1 TSHR TSLIG1 TSPAN13 TSPAN32 TSPAN33 TSPAN9 TTBK2 TTC13 TTC31 TTC38 TTLL4 TTLL7 TUBD1 U2AF1L4 UBXN8 UGT2B7 ULK2 UNC5D UPK3BL1 UQCC4 USP18 USP2 USP33 USP51 UTP14C UTP15 VIL1 WDFY3 WDR37 WNK3 WNT6 XBP1 XKR3 XPNPEP2 YIF1B ZBED6 ZBTB32 ZC3H10 ZDHHC11B ZIC1 ZNF100 ZNF107 ZNF132 ZNF181 ZNF184 ZNF19 ZNF20 ZNF225 ZNF23 ZNF30 ZNF415 ZNF432 ZNF491 ZNF501 ZNF540 ZNF568 ZNF572 ZNF581 ZNF624 ZNF626 ZNF646 ZNF793 ZNF845 ZNF85 ZNF879 ZSCAN31 ZXDA
